Paper: PMC8543011
Gene lists read by software from the paper's tables and supplementary files (Rummagene). Names were converted to human gene symbols, whatever the organism studied; row order is not kept.

Column: DataSheet_1.docx-0-Supplementary_Table_1_Flow-cytometry_antibody_panels_2
Caption: and further expansion. Details of the flow cytometry antibodies can be found in the **Supplementary Methods**  Click here for additional data file
Genes (6): CD4, CD8A, LAMP1, NCAM1, TNF, TNFRSF9

Column: DataSheet_1.docx-3-Supplementary_Table_4_Mean_Log2_Fold_Change_of_common_tumor-reactivity_and_specificity_markers_following_tumor-specific_activation_in-house_bulk_RNAseq_data
Caption: and further expansion. Details of the flow cytometry antibodies can be found in the **Supplementary Methods**  Click here for additional data file
Genes (6): CD40LG, GZMB, IFNG, IL2, LAMP1, TNFRSF9

Column: DataSheet_1.docx-4-Supplementary_Table_5_Tumor-specific_activation_gene_sets_in-house_bulk_RNAseq_data
Caption: and further expansion. Details of the flow cytometry antibodies can be found in the **Supplementary Methods**  Click here for additional data file
Genes (24): CCL20, CD38, CD8A, CRTAM, CSF1, IL1A, IL5, IRF8, LTA, NFKB2, NR4A3, P2RX5, PMAIP1, SERPINB9, SFXN2, SGPP2, SLC41A2, TNFAIP2, TNFRSF18, TNFRSF8, TNIP3, XCL2, XIRP1, ZBTB32
